Paper: PMC11409789
Gene lists read by software from the paper's tables and supplementary files (Rummagene). Names were converted to human gene symbols, whatever the organism studied; row order is not kept.

Column: 12885_2024_12944_MOESM1_ESM.pdf-3-cGAS_Pathway
Genes (19): IFNA1, IFNA10, IFNA13, IFNA14, IFNA16, IFNA17, IFNA2, IFNA21, IFNA4, IFNA5, IFNA6, IFNA7, IFNA8, IFNB1, IKBKE, IRF3, IRF7, STING1, TBK1

Column: 12885_2024_12944_MOESM1_ESM.pdf-3-CLR_Pathway
Genes (84): AKT1, AKT2, AKT3, BCL10, BCL3, CALM1, CALM2, CALM3, CARD9, CASP1, CASP8, CCL17, CCL22, CHUK, CYLD, EGR2, EGR3, HRAS, IKBKB, IKBKE, IKBKG, IL10, IL12A, IL12B, IL1B, IL2, IL23A, IL27, IL6, IRF1, IRF9, ITPR1, ITPR2, ITPR3, JUN, KRAS, LSP1, MALT1, MAP3K14, MAPK1, MAPK10, MAPK11, MAPK12, MAPK13, MAPK14, MAPK3, MAPK8, MAPK9, MDM2, MRAS, NFATC1, NFATC2, NFATC3, NFATC4, NFKB1, NFKB2, NFKBIA, NLRP3, NRAS, PIK3CA, PIK3CB, PIK3CD, PIK3R1, PIK3R2, PIK3R3, PLCG2, PPP3CA, PPP3CB, PPP3CC, PPP3R1, PPP3R2, PRKCD, PTGS2, PTPN11, PYCARD, RAF1, RELA, RELB, RRAS, RRAS2, STAT1, STAT2, SYK, TNF

Column: 12885_2024_12944_MOESM1_ESM.pdf-3-NOD_Pathway
Genes (70): ATG12, ATG16L1, ATG5, CAMP, CARD9, CASP1, CCL2, CCL3, CCL5, CHUK, CXCL1, CXCL2, CXCL3, CXCL8, DEFA1B, DEFA4, DEFA5, DEFA6, DEFB103B, DEFB4A, GABARAP, GABARAPL1, GABARAPL2, IFNA1, IFNA10, IFNA13, IFNA14, IFNA16, IFNA17, IFNA2, IFNA21, IFNA4, IFNA5, IFNA6, IFNA7, IFNA8, IFNB1, IKBKB, IKBKE, IKBKG, IL18, IL1B, IL6, IRF3, IRF7, JUN, MAP3K7, MAP3K8, MAPK1, MAPK10, MAPK11, MAPK12, MAPK13, MAPK14, MAPK3, MAPK8, MAPK9, MAVS, NFKB1, NFKBIA, NLRP1, PYCARD, RIPK2, TAB1, TAB2, TAB3, TANK, TBK1, TNF, TRAF3

Column: 12885_2024_12944_MOESM1_ESM.pdf-3-TLR_Pathway
Genes (91): AKT1, AKT2, AKT3, CASP8, CCL3, CCL3L1, CCL3L3, CCL4, CCL4L2, CCL5, CD40, CD80, CD86, CHUK, CXCL10, CXCL11, CXCL12, CXCL8, CXCL9, FADD, IFNA1, IFNA10, IFNA13, IFNA14, IFNA16, IFNA17, IFNA2, IFNA21, IFNA4, IFNA5, IFNA6, IFNA7, IFNA8, IFNB1, IKBKB, IKBKE, IKBKG, IL12A, IL12B, IL1B, IL6, IRAK1, IRAK4, IRF3, IRF5, IRF7, JUN, MAP2K1, MAP2K2, MAP2K3, MAP2K4, MAP2K6, MAP2K7, MAP3K10, MAP3K11, MAP3K12, MAP3K13, MAP3K14, MAP3K15, MAP3K8, MAP3K9, MAPK1, MAPK10, MAPK11, MAPK12, MAPK13, MAPK14, MAPK3, MAPK8, MAPK9, NFKB1, NFKBIA, PIK3CA, PIK3CB, PIK3CD, PIK3R1, PIK3R2, PIK3R3, RAC1, RIPK1, SPP1, TAB1, TAB2, TBK1, TICAM1, TICAM2, TIRAP, TNF, TOLLIP, TRAF3, TRAF6

Column: 12885_2024_12944_MOESM1_ESM.pdf-3-RIG-I_Pathway
Genes (59): AZI2, CASP10, CASP8, CHUK, CXCL10, CXCL8, DDX3X, DHX58, FADD, IFNA1, IFNA10, IFNA13, IFNA14, IFNA16, IFNA17, IFNA2, IFNA21, IFNA4, IFNA5, IFNA6, IFNA7, IFNA8, IFNB1, IFNE, IFNK, IFNW1, IKBKB, IKBKE, IKBKG, IL12A, IL12B, IRF3, IRF7, MAP3K1, MAP3K7, MAPK10, MAPK11, MAPK12, MAPK13, MAPK14, MAPK8, MAPK9, MAVS, NFKB1, NFKBIA, NFKBIB, PIN1, RELA, RIPK1, STING1, TANK, TBK1, TBKBP1, TBPL2, TNF, TRADD, TRAF2, TRAF3, TRAF6
